Gene lists read by software from the paper's tables and supplementary files (Rummagene). Names were converted to human gene symbols, whatever the organism studied; row order is not kept.

Genes (42): ADCK2 BCKDK BLNK BMPR1B BRAF CD4 CDK6 CIT COASY COPB2 DMPK EDN2 FGR FN3KRP ILK IRAK3 ITGB1BP1 MAP2K7 MAPK15 MAPK3 MAST3 MYLK2 NME6 PANK4 PASK PCK2 PFKFB1 PLK1 PRKAA2 PRKCH PRKDC PTPRJ RIOK1 RIPK2 RPS6KA2 RPS6KA5 SNRK SYK TESK2 TEX14 TRIB2 WEE1
Column: 41418_2018_80_MOESM3_ESM.docx-1-name
Caption: [10]. Cell culture experiments revealed a very strong response in sensitive neuroblastoma cell line IMR-3**2**  Supplemental Table 2

Genes (716): AAK1 ABI1 ABL1 ABL2 ACVR1 ACVR1B ACVR1C ACVR2A ACVR2B ACVRL1 ADAM9 ADCK1 ADCK2 ADCK5 ADK ADRA1A ADRA1B ADRB2 AGTR2 AK1 AK2 AK3 AK5 AK7 AKAP1 AKAP11 AKAP13 AKAP3 AKAP4 AKAP5 AKAP6 AKAP7 AKAP8 AKT1 AKT2 AKT3 ALDH18A1 ALK ALPK2 ALPK3 AMHR2 ANGPT4 ANKK1 APPL1 ARAF ATM ATR AURKA AURKB AURKC AVPR1A AVPR1B AXL AZU1 BCKDK BCR BDKRB2 BLK BLNK BMP2K BMPR1A BMPR1B BMPR2 BMX BRAF BRD2 BRDT BRSK2 BTK BUB1 BUB1B CALM3 CAMK1 CAMK1D CAMK1G CAMK2A CAMK2B CAMK2D CAMK2G CAMK4 CAMKK1 CAMKK2 CARD10 CARD14 CASK CCL2 CCL4 CD3E CD4 CD7 CDADC1 CDC42BPA CDC42BPB CDC42BPG CDC42SE2 CDC7 CDK10 CDK11A CDK11B CDK12 CDK13 CDK14 CDK15 CDK16 CDK17 CDK18 CDK2 CDK20 CDK3 CDK4 CDK5 CDK5R1 CDK5R2 CDK5RAP1 CDK5RAP3 CDK6 CDK7 CDK8 CDK9 CDKL1 CDKL2 CDKL3 CDKL5 CDKN1A CDKN1B CDKN1C CDKN2B CDKN2C CDKN2D CDKN3 CERK CERT1 CHEK1 CHEK2 CHKA CHKB CHRM1 CHUK CILK1 CINP CIT CKB CKM CKMT2 CKS1B CKS2 CLK1 CLK2 CLK3 CLK4 CMPK1 CNKSR1 COASY COPB2 COQ8B CRKL CSF1R CSK CSNK1A1 CSNK1A1L CSNK1D CSNK1E CSNK1G1 CSNK1G2 CSNK1G3 CSNK2A1 CSNK2A2 CSNK2B CXCL10 DAPK1 DAPK2 DAPK3 DCK DCLK1 DDR1 DDR2 DGKA DGKB DGKD DGKE DGKG DGKI DGKQ DGKZ DGUOK DLG1 DLG2 DLG3 DLG4 DMPK DOK1 DTYMK DUSP1 DUSP10 DUSP2 DUSP22 DUSP4 DUSP5 DUSP6 DUSP7 DUSP8 DYRK1A DYRK1B DYRK2 DYRK3 DYRK4 EDN2 EEF2K EGFR EIF2AK1 EIF2AK2 EIF2AK3 EIF2AK4 ELP1 EPHA1 EPHA2 EPHA3 EPHA4 EPHA5 EPHA7 EPHA8 EPHB1 EPHB2 EPHB3 EPHB4 EPHB6 ERBB2 ERBB3 ERBB4 ERN1 ETNK1 EXOSC10 FASTK FCSK FER FES FGFR1 FGFR2 FGFR3 FGFR4 FGR FLT1 FLT3 FLT4 FN3K FN3KRP FRK FXN FYB1 FYN GAK GALK1 GALK2 GAP43 GCK GFRA2 GK GK2 GMFB GMFG GNE GRK1 GRK2 GRK3 GRK4 GRK5 GRK6 GRK7 GSK3A GSK3B GTF2H1 GUCY2C GUCY2D GUCY2F GUK1 HASPIN HCK HIPK1 HIPK2 HIPK3 HIPK4 HK1 HK2 HK3 HSPB8 HUNK IGF1R IKBKB IKBKE IL2 ILK ILKAP INSR INSRR IP6K1 IP6K2 IP6K3 IRAK1 IRAK2 IRAK3 IRS1 ITGB1BP1 ITK ITPK1 ITPKA ITPKB ITPKC JAK1 JAK2 JAK3 KALRN KDR KHK KIF13B KIT KSR2 LAMTOR3 LATS1 LATS2 LCK LCP2 LIMK1 LIMK2 LMTK1 LMTK2 LMTK3 LRRK1 LTK LYN MAGI3 MAK MALT1 MAP2K1 MAP2K2 MAP2K3 MAP2K4 MAP2K5 MAP2K6 MAP2K7 MAP3K1 MAP3K10 MAP3K11 MAP3K12 MAP3K13 MAP3K14 MAP3K2 MAP3K20 MAP3K3 MAP3K4 MAP3K5 MAP3K6 MAP3K7 MAP3K8 MAP3K9 MAP4K1 MAP4K2 MAP4K3 MAP4K4 MAP4K5 MAPK1 MAPK10 MAPK11 MAPK12 MAPK13 MAPK14 MAPK15 MAPK3 MAPK4 MAPK6 MAPK7 MAPK8 MAPK8IP1 MAPK8IP2 MAPK8IP3 MAPK9 MAPKAPK2 MAPKAPK3 MAPKAPK5 MARK1 MARK2 MARK3 MARK4 MAST2 MAST3 MASTL MATK MBIP MECOM MELK MERTK MET MINK1 MKNK1 MKNK2 MOS MPP1 MPP2 MPP3 MPZL1 MRC2 MST1R MTOR MUSK MVD MVK MYLK MYLK2 MYO3A MYO3B NBEA NEK1 NEK11 NEK2 NEK3 NEK4 NEK6 NEK7 NEK8 NEK9 NLK NME1 NME2 NME3 NME4 NME5 NME6 NME7 NME8 NPR1 NPR2 NRBP1 NRG3 NTRK1 NTRK2 NTRK3 NUAK1 OSR1 PACSIN1 PAK1 PAK2 PAK3 PAK4 PAK5 PAK6 PANK1 PANK3 PANK4 PAPSS1 PAPSS2 PASK PBK PCK1 PCK2 PDGFRA PDGFRB PDK1 PDK2 PDK3 PDK4 PDLIM5 PDPK1 PDXK PFKFB1 PFKFB2 PFKFB3 PFKFB4 PFKL PFKM PFKP PGK1 PGK2 PHKA1 PHKA2 PHKG1 PHKG2 PI4K2A PI4K2B PI4KA PI4KB PICK1 PIK3C2A PIK3C2B PIK3C2G PIK3CA PIK3CB PIK3CG PIK3R1 PIK3R2 PIK3R3 PIK3R4 PIM1 PIM2 PINK1 PIP4K2A PIP4K2B PIP4K2C PIP5K1A PIP5KL1 PITPNM3 PKIA PKIB PKLR PKM PKMYT1 PKN1 PKN2 PKN3 PLK1 PLK2 PLK3 PLK4 PMVK PNKP PPP1R1B PPP2CA PPP2CB PPP4C PRKAA1 PRKAA2 PRKACA PRKACB PRKACG PRKAG1 PRKAG3 PRKAR1A PRKAR2A PRKAR2B PRKCA PRKCB PRKCD PRKCE PRKCG PRKCH PRKCI PRKCQ PRKCSH PRKCZ PRKD1 PRKD2 PRKD3 PRKDC PRKG1 PRKG2 PRKRA PRKX PRP4K PRPS1 PRPS1L1 PRPS2 PRPSAP1 PRPSAP2 PSKH1 PSKH2 PTK2 PTK2B PTK6 PTK7 PTPN5 PTPRG PTPRJ PTPRR PTPRT PXK RAC1 RAF1 RAPGEF3 RAPGEF4 RASGRF2 RBKS RET RFK RIOK1 RIOK3 RIPK1 RIPK2 RIPK3 RIPK4 ROCK1 ROCK2 ROR1 ROR2 ROS1 RP2 RPRD1A RPS6KA1 RPS6KA2 RPS6KA3 RPS6KA4 RPS6KA5 RPS6KA6 RPS6KB1 RPS6KB2 RPS6KC1 RPS6KL1 RYK SCYL1 SCYL3 SEPHS1 SEPHS2 SGK1 SGK2 SGK3 SHC1 SHPK SIK2 SKAP1 SLK SMAD7 SMG1 SNRK SOCS1 SOCS5 SPA17 SPEG SPHK1 SPHK2 SQSTM1 SRC SRMS SRPK1 SRPK2 SRPK3 STK10 STK11 STK16 STK17A STK17B STK24 STK25 STK26 STK3 STK31 STK32A STK32B STK32C STK33 STK35 STK36 STK38 STK38L STK39 STK4 STRADA STRADB STYK1 SYK TAF1 TAF1L TAOK3 TBK1 TEC TEK TESK1 TESK2 TEX14 TGFBR1 TGFBR2 THNSL1 TIE1 TJP2 TK1 TK2 TLK1 TLK2 TLR1 TLR3 TLR4 TLR6 TNFRSF10A TNIK TNK1 TNK2 TNNI3K TP53RK TPK1 TRAT1 TRIB1 TRIB2 TRIB3 TRIO TRPM6 TRPM7 TSKS TSSK2 TSSK3 TSSK6 TTBK1 TTBK2 TTK TTN TWF1 TWF2 TXK TYK2 TYRO3 UCK1 UCKL1 UGP2 UHMK1 ULK1 ULK2 VRK1 VRK2 VRK3 WEE1 WHR1 WIF1 WNK1 WNK2 WNK3 WNK4 XYLB YES1 YWHAH YWHAQ ZAP70
Column: 41418_2018_80_MOESM6_ESM.xls-annotation_new_txt-GeneID
Caption: each kinase gene was targeted by a pool of four single siRNAs (Supplementary Table **5**)  Supplemental Table 5

Genes (73): ALDH6A1 ARHGEF7 ARID2 BAALC BMF BRI3BP CCNE2 CCNG2 CHST11 CREBRF CXCR4 CYB561 DEPTOR DUSP4 DUSP5 DUSP6 EGR1 ELK3 ENC1 ESRRG ETV1 ETV5 FAXDC2 FOXP1 FRAT1 FRZB GEM GFOD1 GKAP1 GLCCI1 HBP1 HSPA5 KLF7 KLF9 KLHL24 LRP8 MAFF MFSD2A NABP1 NBR1 NEK7 NFIA PCMTD1 PDCD4 PI15 PIK3C2A PNO1 PPEF1 PTPRE RET RGS16 RHEBL1 SEMA6A SESN3 SGK1 SH2B3 SHROOM3 SLC7A11 SLC7A5 SPRED2 SPRY2 SPRY4 STARD4 STRA6 TP53INP1 TPM3 TUBB6 UBALD2 VGF VIP YPEL2 YPEL3 YPEL4
Column: 41418_2018_80_MOESM5_ESM.xlsx-Tabelle4-ALKi_Lambertz_et_al_2015
Caption: the differentiation-inducing agent retinoic acid (ATRA) [10]. The combined treatment of SK-N-BE(2)-C cells with PCI-3**4**  Supplemental Table 4

Genes (498): ABCA12 ABCB10 ABCC3 ABCC5 ABHD12 ACOT9 ACSL3 ACSS2 ACTA2 ADA ADAMTS3 ADCK2 ADCYAP1 ADGRA2 AKR1C2 AKR1C3 AKR1C4 ALDH3B1 ALDOC AMOT ANG ANGPTL2 ANKDD1A ANKRD9 ANO6 ANXA2 APEH ARAP3 ARL2 ARMC1 ARMCX3 ASCL1 ASTN2 ATP5MC1 ATP6AP1 ATP6V0D1 ATP6V0E1 ATP6V1G1 ATP6V1G2 ATP7A ATXN1 BAG3 BCAS4 BCCIP BCKDK BCL2 BCL2L12 BCL6 BCLAF1 BID BIN1 BLZF1 BORCS7 BRD8 BTBD6 C12orf57 C14orf132 C16orf86 C1QL4 C1QTNF1 C8orf88 CADM2 CADPS CALD1 CALY CAMK2G CAMKMT CAPN5 CAST CBL CCDC102A CCDC167 CCDC9B CCND1 CCNG1 CCT5 CD248 CDC25C CDC42EP4 CDC7 CDCA4 CDH10 CDKN1A CDKN3 CEP44 CFAP68 CHGB CHM CIB1 CIB2 CLK1 CNPY2 CNTNAP2 COA1 COLEC11 COMTD1 COQ3 CORO2A CPNE4 CPNE8 CRABP2 CRIP1 CSRNP2 CTNNA1 CTSH CXADR CYB561 DBH DCAF6 DDN DDX39A DDX49 DEFB1 DENND10 DENND2A DHPS DIPK1B DLC1 DLK1 DOK4 DPT DPYS DPYSL3 DUSP26 ECI2 EDNRA EEF1B2 EFHC2 EIF2B1 ELOB ENPP2 ENSA EPAS1 ETS1 EXO5 EXOSC4 EXOSC8 FAH FAM13B FAM167A FAM217B FAM89A FBLN1 FBXO2 FCGRT FDPS FEV FEZ2 FGL1 FHL3 FKBP1A FKBP1C FMC1 FOXRED2 FRAS1 FRZB FZD7 GAL GALK1 GALNT16 GATA2 GATA3 GINS4 GLIPR2 GLRX GPBAR1 GPR19 GRB2 GRIPAP1 GSTK1 GTF2IRD2B H1-10 H1-2 H2AC18 H2AC25 H2AC6 H2BC12 H2BC21 H2BC5 H4C8 HAMP HAUS4 HBQ1 HCFC1R1 HDDC3 HEBP1 HELZ2 HEXB HEY1 HIGD1C HM13 HMG20B HS3ST2 HSD17B8 HSPA4 HTATIP2 HTN3 HTR2B HYAL1 ICAM4 ID1 ID2 ID3 IDH1 IDS IGDCC3 IGFBP3 IGFBP7 IGSF3 IL10RB IL12A IL17D IMPDH1 INF2 ING3 INPP5J INSM1 IQCK IRF6 ITGB5 KANSL1 KCNG1 KEAP1 KHDC4 KIF26B KIZ KLC1 KLF13 KLF2 KLF9 KREMEN2 LAMP2 LANCL2 LCN15 LCP1 LDB2 LIMCH1 LINGO4 LMOD3 LRBA LRP10 LRRC20 LRRN3 LUM LYRM7 MAP4K2 MARCHF11 MARCHF3 MCM8 METTL13 MFGE8 MGARP MICAL2 MIF4GD MLLT11 MMP11 MMP9 MND1 MRPL1 MRPL43 MRPS11 MRPS15 MRPS33 MSRB2 MSX2 MT1X MTFR1 MTHFS MTUS1 MVB12A N4BP2L2 NBL1 NCAPD2 NCOA5 NEK3 NES NETO2 NHERF1 NIBAN2 NINJ1 NIPSNAP1 NKD2 NKX3-1 NMB NOL4 NPC2 NPTX2 NRP1 NSF NSG1 NSG2 NT5C NT5DC3 NTAQ1 OAF ODAD3 OGDHL OLFM3 OPN1SW OSBPL5 PABIR1 PACSIN3 PAFAH1B1 PAG1 PALLD PAQR8 PARM1 PARVA PCDH18 PCOLCE PCSK1N PDCD2 PDGFRB PDLIM3 PDLIM7 PHLDA1 PIM1 PIR PITHD1 PITPNC1 PKIA PLCH2 PLGRKT PLIN3 PLOD1 PMM1 PMP22 POLE4 POLR1C POLR1D POP5 PPM1M PPP1R14A PPP1R35 PPP2R2C PQBP1 PRKACB PRKAR1B PRMT3 PRNP PROCR PRPH PSMC4 PSRC1 PTGER1 PTGFRN PTGR1 PTPRR QPRT QSOX1 RAB11FIP1 RAB13 RAB26 RAB2A RAB3IL1 RALB RASD1 RASL11B RBM4 RBM4B RBPMS2 RCOR3 REEP6 RET RGS10 RHBDF2 RHOC RHOU RINL RIPK2 RNASET2 RND2 RNF150 RNPEP RPL13 RPL22 RPL34 RPL6 RPRML RPS23 RPUSD3 RRAGB RRAGD RRAS RRBP1 RRM2 RSRC1 RTN4IP1 RTN4R RUFY3 RUSC1 SAMD11 SAT1 SCD SCG5 SDHAF4 SEC61A1 SELENOT SEMA6A SERF2 SERPINB6 SGK1 SHD SKP2 SLC25A1 SLC29A2 SLC29A4 SLC2A1 SLC30A5 SLC31A1 SLC35E2B SLC66A3 SLC6A2 SLC7A2 SMG5 SMIM1 SNRK SNX5 SNX7 SORBS3 SOX7 SPA17 SPRY4 SREBF1 SRPK2 SRSF7 ST8SIA2 STMN2 STOM STRA6 SYBU SYN2 SYNM SYT1 SYT7 TAF15 TBX2 TBX3 TCFL5 TCTA TDG TEAD2 TEX19 TFRC TGIF2 TGM2 THBS3 TIMP1 TLX2 TMC6 TMEM119 TMEM135 TMEM175 TMEM256 TMEM259 TMEM70 TMEM80 TMEM9 TMSB15B TMT1A TNFRSF25 TOX TOX2 TP53I13 TP53I3 TRPT1 TSKU TSPAN13 TSPAN18 TSPAN7 TSPAN8 TSPAN9 TSPYL2 TTC38 TUBA1C TXNIP UBE2C UFC1 UQCC5 URM1 USP49 UTP14A VASH1 VIM VIP VMA21 WIPF1 XPO5 XPR1 XYLT2 ZNF277 ZNF33B ZNF428 ZNF544 ZNF548 ZNF629 ZNF770 ZNF814
Column: 41418_2018_80_MOESM5_ESM.xlsx-Tabelle4-PCI-34051_BE_2_-C_6_d_4_µM
Caption: the differentiation-inducing agent retinoic acid (ATRA) [10]. The combined treatment of SK-N-BE(2)-C cells with PCI-3**4**  Supplemental Table 4

Genes (82): ABI1 ADRA1B AK2 AK3 AKAP13 ALK ATR BDKRB2 BTK CAMK2B CDK16 CDK5R2 CDK8 CDK9 CHEK2 CHKB CLK3 CSNK1D DUSP1 EIF2AK1 EPHA2 EPHB2 EPHB4 ERBB2 FASTK FLT1 FRK GAK GMFB GUCY2C HASPIN HIPK1 IKBKB IP6K2 KIT LAMTOR3 MAP2K5 MAPK8IP2 MBIP MET MVD MVK MYO3B NEK6 NEK7 NPR1 PDGFRA PDK4 PDXK PHKA1 PI4K2B PIK3CA PIK3CB PIK3R1 PIK3R4 PIP5K1A PKIA PLK4 PRKAG1 PRKAG3 PRKX PRPS1L1 RAPGEF4 RYK SGK1 SGK2 SGK3 SHC1 SPHK1 SPHK2 TAOK3 TLK1 TRIO TSKS TSSK3 TSSK6 TYRO3 UCKL1 UGP2 ULK2 WHR1 WNK4
Column: 41418_2018_80_MOESM2_ESM.docx-0-siRNA
Caption: a single HDAC8 inhibitor is not sufficient to induce complete tumor regression, as desired [**1**]  Supplemental Table 1

Paper: PMC6261943
